Paper: PMC5520018
Source: Rummagene, which extracts columns of genes from supplementary tables. Genes are given as human symbols even where the study used another organism, and not in the table's order.

Column: ncomms16021-s10.xlsx-SD9-Supplementary_Table_9_Meta-analysis_regions_of_at_least_p-valueFDR_0_001
Caption: Supplementary Data 9
Genes (51): RAB3GAP1, TNFRSF1B, TNIP2, NFATC2IP, IL6R, CEPT1, SKAP1, MFHAS1, TAFA2, ICA1, DPF3, IL12A, DDX6, CFH, SYNGR1, TRAF3, IL18RAP, IFI16, TNFAIP3, SORCS2, FAM181B, ZNF366, TYK2, ANP32B, BACH2, PLCL1, ZMYND8, PRKN, IL2RA, CD247, IRF7, KCNK2, DLGAP4, KDM4B, DARS1, PTPN22, SRCAP, CSK, ARID3A, RASGRP3, SEC16A, RAD51B, CLNK, THADA, C5, GPR39, IRF8, GAB2, AK5, DHCR7, FBF1

Column: ncomms16021-s3.xlsx-A1-Unnamed_3
Caption: Supplementary Data 2
Genes (28): SLC17A4, IRF8, ATG5, GRB2, CLEC16A, PTPN22, CARMIL1, IFIH1, WDFY4, JAZF1, IL10, TNIP1, ITGAM, FCGR2A, TYK2, ETS1, PXK, IL12A, MSRA, SLC15A4, UBE2L3, IRF7, TNFAIP3, NMNAT2, STAT4, BLK, DGKQ, BANK1

Column: ncomms16021-s3.xlsx-A3-Unnamed_3
Caption: Supplementary Data 2
Genes (311): PRDM2, IL18BP, OTUD3, ETV6, NDRG1, IL17D, PCNX3, BCL2L11, SPRED2, ULBP3, MTHFR, ZPR1, KCTD19, FARS2, TAFA2, WNT2B, KIF1A, TCEA3, EPB41L4A, KIN, FBN3, ILF3, FCHO2, ELP3, RNLS, KLF12, KIF24, ST8SIA4, HLCS, RORA, CACNA2D2, COLGALT2, PSPH, PRR14, SLC2A13, NOVA1, SLC60A2, DHCR7, NTN5, BEND3, RBMS3, SH3PXD2B, NGEF, FAM181B, RBM6, SRCAP, LCT, CNNM2, TEC, ICA1, MPHOSPH9, DLC1, PLCL2, CD247, FASLG, PDE3B, KANK1, CTXN3, AMPH, RAPGEF5, TRPC3, SKAP2, DOCK8, ADORA3, ETV7, ZC3H4, MYNN, LYST, SH2D4A, MAP3K20, P2RY6, TMEM18, NT5E, FCRL1, HS6ST1, SRRT, AGBL2, POP4, CDKAL1, ILRUN, DGKH, LYN, SORCS2, SPATS2L, PCSK9, PTPRM, MAD1L1, CCR6, FAM76B, DOT1L, CFHR4, WDR64, F5, CTTNBP2NL, PTPRD, OAS3, SRSF6, NRG3, EPB41L2, TASP1, PLCB1, PTPRH, NCK2, RGS1, MTRR, CAST, RCN3, PCDH7, UTP23, NRDC, DLGAP4, ZAN, RAD51B, KIRREL2, CD38, AFF3, APLP1, CHIT1, CA10, PLEK, ADGRL3, PCDH15, NSG2, SH3GL3, PLXDC2, SBNO2, MKKS, FLACC1, ABCC4, PEBP1, GRM7, CSMD1, JARID2, IPO8, CR1, UNC5B, RBFOX1, CLNK, GRM4, VAC14, ATXN1, PXDN, ARHGEF2, USP14, IQCB1, STAT5B, ANK3, KIF5A, TRAF1, CACNA1C, IL21, TENM2, IL12RB2, GABRB1, CELF2, CDH17, DENND1B, AHI1, DEPTOR, CHRFAM7A, INSIG2, CACNA2D3, CBFA2T2, NEDD4L, TTYH1, PMPCA, RIMBP2, PCNX2, NUTF2, CEP72, CCR9, DCAF8, BACH2, FAM120B, GALC, SLC2A9, IMPG2, DENND1A, PLEKHA6, RASGRP3, FARP2, ZMAT5, NEDD1, HLF, ITPR2, RCAN3, MYRFL, SHROOM3, PPARGC1A, CDKL3, PELP1, CUX1, CEP128, TNKS, ARID3A, ADAD1, PLPP1, TNPO1, TWIST2, SIK2, MYCBP2, TBX3, MAP4K4, SMARCA4, SKI, PELI1, C20orf203, CPPED1, CASP1, SCRIB, SYNGR1, GULP1, ARID5B, EYS, WFS1, ZNF366, IFNG, JMJD1C, PSMB1, ARHGAP44, UBASH3A, VANGL2, FADS2, PIGK, FAM184B, KCNK2, HMGCLL1, NFATC2, IKZF4, NEK6, ZC3HAV1, THSD4, FLT1, SERAC1, HS3ST4, IDNK, DR1, DOCK3, CFAP263, PTPN2, TAGAP, CD226, THSD7A, EDEM2, DCPH1, SLAMF7, DYTN, ASB3, NTM, SPAG7, IFI16, DNMT3A, TNFSF13B, IL6R, ANKRD55, LDLRAD4, TRAF3, CAMKK2, TNIP2, NFATC2IP, EML2, TNIK, NALCN, MPPED2, NPAS2, PTPN7, ARL4C, SLC14A2, IL17RD, IPMK, CR2, GPR39, GJA5, SATB1, FAM47E, PTPRC, VAV2, RARB, SDC1, DLG1, FBF1, NOTCH2, KDM4B, NSF, FOXP4, DNAH6, IL10RA, CSK, SNX14, SNX19, CTRB1, CCDC171, RPS6KA4, ATXN2, SNAP47, GLIS3, ONECUT1, MGAT5B, NOS2, ARL1, EEPD1, KCNB1, AKAP3, SLCO3A1, CLPTM1, ABCB1, COL6A3, ENG, TTC28, DIPK1A, USP31

Column: ncomms16021-s3.xlsx-B3-Unnamed_3
Caption: Supplementary Data 2
Genes (44): MAP3K8, FANCL, IPMK, ICOSLG, WDFY4, CCR6, IGFBP4, PHRF1, C5, TNIP1, LRRK2, IFIH1, FASLG, SKAP2, ACOX2, PDE4C, CTNNA3, DDC, SFMBT2, SMARCC2, PKIA, SERBP1, ERAP1, ATP6V1A, NAALADL2, GRB2, HIC2, OPRK1, JAZF1, RASGRP3, KIDINS220, ETS1, FSTL4, FUT2, PRDM1, PARK7, STAT4, GALC, TMEM117, RUNX3, SLC15A4, MARCHF1, ZNF804A, KIF3A

Column: ncomms16021-s3.xlsx-C1-Unnamed_3
Caption: Supplementary Data 2
Genes (6): CLEC16A, STAT4, NCF2, ITGAM, GALC, TNIP1

Column: ncomms16021-s3.xlsx-C3-Unnamed_3
Caption: Supplementary Data 2
Genes (140): TENT5C, GPR12, IFTAP, EFNA5, GP1BA, LRP1B, FHIT, CASP10, MAGI3, ZNF407, TNFSF15, HORMAD2, CARMIL1, ANK3, HHAT, LRRC2, ZMAT5, AGBL2, CX3CL1, ETS1, SNX20, TEC, ADAMTS9, IKZF4, FCGR2A, ALDH1A3, LGALS9, ROR2, FAM167A, TYK2, JHY, TNFRSF1B, ELMO1, RBFOX1, ESM1, ADSS2, PXK, ZNF627, ACVRL1, SOX9, XKR4, ERICH5, FBXW12, ACVR2A, TMC4, RASGRP1, KSR1, SLAMF6, SLC16A10, ZKSCAN2, LRRC56, CXADR, CTNND1, DHX29, LHX9, EGLN3, NEIL2, ZACN, SDK1, SYNGR1, KSR2, STAT3, NEMF, ADGRV1, CORO2A, FAM241B, ALK, PHF11, TP63, RASGRF1, TRANK1, PRR14, CD80, LAMB1, PLXNA2, TMEM229B, WFDC1, BYSL, KALRN, HHIP, DDX42, POLR2A, PRDM1, ZBTB46, GTF2I, FAT1, ATP8B3, THEMIS, ZFP36L1, DCLK1, TAFA4, CARM1, CACNA2D3, WDFY4, OR8U8, MYL2, NRXN1, MTUS1, ATXN1, CCNB1IP1, FAM50B, SGCG, GRID2IP, TAFA2, AK5, OPCML, SCUBE1, RBBP6, PICALM, IL12A, SKAP2, CDKAL1, TNFSF4, CFDP1, BLK, ILRUN, IL12RB2, MYO3B, ATG16L1, RGMA, ASTN1, CR1L, ELMOD3, ZNF618, MSRA, PTPRK, SH3TC2, MOS, SBK1, RASSF2, SLC14A2, SPRED2, IDUA, IL2RA, DDC, ELOVL7, PITPNM2, FASLG, GMEB2, PXDN

Column: ncomms16021-s15.xlsx-SD14-Unnamed_3
Caption: Supplementary Data 14
Genes (10): IRF7, TNFAIP3, ZNF76, SLC17A4, TNIP1, BLTP3A, SLC15A4, UBE2L3, NCF2, ITGAM

Column: ncomms16021-s11.xlsx-SD10-Supplementary_Table_10_Deviations_in_average_risk-allele_admixture_estimates_compared_to_mean_admixture_estimates_in_cases
Caption: Supplementary Data 10
Genes (53): PTPN22, IRF8, CLEC16A, INTS11, BANK1, NOTCH2, RGS1, RSPH3, TNFSF4, C1QTNF6, CARMIL1, THADA, IL12A, GRB2, MGAT5, ST8SIA4, PAPOLG, ETS1, PLCL1, DGKQ, VANGL2, TNIP1, MSRA, SLC17A4, ATXN2, TAGAP, LBH, IL18RAP, IRF7, NMNAT2, TNFAIP3, TYK2, SYT1, FCGR2A, XKR6, JAZF1, WDFY4, IL12RB2, UBE2L3, RAD51B, STAT4, ZFP90, IL10, ATXN1, IL2RA, IFIH1, NCF2, SLC15A4, PXK, BLK, ITGAM, MFHAS1, ATG5

Column: ncomms16021-s13.xlsx-A-Unnamed_4
Caption: Supplementary Data 12
Genes (124): GLT1D1, SCNN1D, CCDC116, CD44, DIPK1A, ELL, STX1B, ZC2HC1A, MRPL20, PRR14, IRF7, MRPL38, DOK4, GTF2IRD2, UTP4, COQ9, CIAPIN1, IDUA, ZNF76, PHTF1, MIF4GD, MRPS7, RSBN1, PCGF3, SF3B1, ORMDL3, TCP11, KAT8, TRIM65, DEF6, FAM167A, HCN3, ERI1, PAPOLG, PLCL1, PKIA, ICAM4, SLC15A4, UVSSA, CFAP119, NEIL2, ADAM15, PHRF1, MTMR9, PXK, BTN3A2, PRSS55, UNC13D, TRIM38, GGA3, FBF1, NCF2, STX4, BLK, GALK1, BLTP3A, SLC26A1, ITGAX, TMEM175, PDHB, LLGL2, CD40, LRRC25, FCGR2C, INTS11, CDHR5, PRSS16, IRF5, WBP2, EPS8L2, RP1L1, ADPRH, ANKRD65, PRAG1, GSDMA, DEXI, WDFY4, DGKQ, GSDMB, SDHC, PRSS36, RMI2, ABHD6, ILRUN, TRIM47, HSD3B7, SSBP4, NUP85, RPP14, GAK, NEURL2, SLC9A4, UBE2L3, ZFP90, SNRPC, RNH1, RFTN2, POLR2C, TEN1, IL33R, ATAD3C, PTDSS2, POGLUT1, ZNF668, HRAS, TAF11, JAZF1, ANKRD44, DRD4, SANBR, FDFT1, DEAF1, IL12RB1, SLC35G5, RNF40, CLDN23, SCUBE3, MFHAS1, PLTP, BCKDK, TMEM80, PINX1, IL7, EVI5

Column: ncomms16021-s13.xlsx-B-Unnamed_4
Caption: Supplementary Data 12
Genes (10): TSPAN33, TNPO3, BLTP3A, IRF5, SMO, TCP11, FAM167A, ZFP90, ZNF76, CDH1

Column: ncomms16021-s13.xlsx-C-Unnamed_4
Caption: Supplementary Data 12
Genes (18): SCUBE3, TSPAN33, TCP11, ZNF668, TNPO3, C1QTNF6, DEF6, STX1B, CFAP119, PRSS51, IRF5, PRSS53, VKORC1, HSD3B7, BLTP3A, RMI2, RSPH3, KAT8

Column: ncomms16021-s13.xlsx-D-Unnamed_4
Caption: Supplementary Data 12
Genes (77): LRRC25, CLEC16A, FGFRL1, CASQ1, MIF4GD, ALDH2, GGA3, SERBP1, UTP4, NMNAT2, ST8SIA4, ZFP90, ABHD6, JAZF1, SCUBE3, SNRPC, BLK, TMEM175, SLC26A1, CIAPIN1, PAPOLG, HERPUD1, DEXI, TNPO3, RGS1, CD44, RGS18, TCP11, PUS10, CCL17, UBE2L3, ZC2HC1A, POGLUT1, APIP, SRGAP2C, MRPS7, PDHB, CDH1, RPS20, POLR2C, NCSTN, GLT1D1, DGKQ, SSBP4, HSPBP1, LYN, SLC25A19, UBA52, PGPEP1, PPP6R1, DEF6, COQ9, PKIA, IL7, VANGL2, TAGAP, NEIL2, IDUA, NUP85, CD40, CCDC116, FDFT1, ELL, EVI5, PXK, GAK, LLGL2, COPA, SMG7, KCP, RPP14, NOTCH2, DOK4, FAM167A, SLC15A4, IRF5, BLTP3A

Column: ncomms16021.nxml--Gene_region
Genes (14): FASLG, ATXN1, CLEC16A, DGKQ, ATXN2, NOTCH2, ST8SIA4, GRB2, AHI1, LBH, SKAP2, ZFP90, IL12RB2, TNKS
